Paper: PMC8654726
Source: Rummagene, which extracts columns of genes from supplementary tables. Genes are given as human symbols even where the study used another organism, and not in the table's order.

Column: Table2.xlsx-Sheet1-Unnamed_1; Table1.xlsx-Sheet1-Unnamed_1
Caption: Click here for additional data file
Genes (70): AHR, CCL2, CCR10, CCR4, CCR7, CCR8, CD163, CD19, CD1C, CD2, CD27, CD3D, CD3E, CD4, CD79A, CD80, CD86, CD8A, CD8B, CEACAM8, CSF1R, CTLA4, CXCR3, CXCR4, CXCR5, FOXP3, FUT4, GATA3, GZMB, HAVCR2, HLA-DPA1, HLA-DPB1, HLA-DQB1, HLA-DRA, ICOS, IFNG, IL10, IL1R1, IL2RA, IL7R, IRF4, IRF5, ITGAM, ITGAX, KIR2DL1, KIR2DL3, KIR2DL4, KIR2DS4, KIR3DL1, KIR3DL2, KIR3DL3, KLRB1, KLRD1, KLRK1, LAG3, MPO, MS4A4A, NCAM1, NOS2, NRP1, PDCD1, PTGS2, SPI1, STAT1, STAT3, STAT4, STAT6, TBX21, TGFBR2, VSIG4
